Paper: PMC11613680
Source: Rummagene, which extracts columns of genes from supplementary tables. Genes are given as human symbols even where the study used another organism, and not in the table's order.

Column: main.nxml-Table_2-Gene
Genes (6): ACSF3, CACNA1A, IFIH1, KAT6A, KCNT1, MAGEL2

Column: main.nxml-Table_3-Gene
Genes (10): CACNA1A, GNAO1, KAT6A, KCNQ2, KIAA0586, NFIX, NKX2-1, PTPN11, SYNJ1, SZT2

Column: main.nxml-Table_4-Gene
Genes (6): CACNA1A, CHD3, KCNT1, PTPN11, SIN3A, SPEN

Column: mmc1.xlsx-גיליון1-main_diagnosis
Genes (63): ANKRD11, ARSL, ASXL3, BCL11A, CACNA1A, CDK10, CDKL5, CEP290, CHD3, CHD4, CHMP3, CHST3, COL12A1, COL4A1, DDX3X, DOCK7, DYRK1A, EHMT1, EP300, FGD1, FLVCR2, FOXP1, GNAO1, GRIN2B, HDAC8, HRAS, IFIH1, KAT6A, KAT6B, KCNQ2, KCNT1, KDM3B, KIAA0586, KLHL7, KMT2D, LMNB2, MAGEL2, MAP2K1, MAP3K7, MORC2, NFIX, NSD1, PI4KA, PIBF1, PPP2R5D, PTPN11, PUF60, PYCR2, SHANK3, SIN3A, SMS, SOX2, SOX6, SPEN, STAG2, STXBP1, SYNJ1, SZT2, TCF7L2, TCTN2, TMEM231, TUBA1A, WAC
